Paper: PMC12905269
Source: Rummagene, which extracts columns of genes from supplementary tables. Genes are given as human symbols even where the study used another organism, and not in the table's order.

Column: 44321_2025_352_MOESM1_ESM.xlsx-Sheet1-Table_EV1_Targets_and_sgRNA_sequences_in_custom_sgRNA_library
Genes (879): ABTB1 ABTB2 ABTB3 AIRE AMBRA1 AMFR ANAPC11 ANAPC2 ANKFY1 ANKIB1 AREL1 ARIH1 ARIH2 ARK2C ARK2N ARMC5 ARMC9 ASH1L ATG12 ATRN ATRNL1 ATRX BACH1 BACH2 BARD1 BAZ1A BAZ1B BAZ2A BAZ2B BCL6 BCL6B BFAR BIRC2 BIRC3 BIRC7 BMI1 BPTF BRAP BRCA1 BRD1 BRPF1 BRPF3 BRWD1 BSN BTBD1 BTBD10 BTBD16 BTBD17 BTBD18 BTBD19 BTBD2 BTBD3 BTBD6 BTBD7 BTBD8 BTBD9 BTRC CACUL1 CBL CBLB CBLC CBLL1 CBLL2 CBX4 CCIN CCNB1IP1 CCNF CEP20 CEP43 CGRRF1 CHD3 CHD4 CHD5 CHFR CIAO1 CNOT4 COG8 COMMD3-BMI1 CRBN CUL1 CUL2 CUL3 CUL4A CUL4B CUL5 CUL7 CUL9 CXXC1 DCAF1 DCAF10 DCAF11 DCAF12 DCAF13 DCAF15 DCAF16 DCAF17 DCAF4 DCAF5 DCAF6 DCAF7 DCAF8 DCST1 DDA1 DDB2 DEF8 DET1 DIDO1 DNMT3L DPF1 DPF2 DPF3 DTL DTX1 DTX2 DTX3 DTX3L DTX4 DZIP3 ECT2L EEA1 EED ELOA ELOC ENC1 ERCC8 EXOC7 EXOC8 EXPH5 FANCL FAU FBH1 FBXL12 FBXL13 FBXL14 FBXL15 FBXL16 FBXL17 FBXL18 FBXL19 FBXL2 FBXL20 FBXL22 FBXL3 FBXL4 FBXL5 FBXL6 FBXL7 FBXL8 FBXO10 FBXO11 FBXO15 FBXO16 FBXO17 FBXO2 FBXO21 FBXO22 FBXO24 FBXO25 FBXO27 FBXO28 FBXO3 FBXO30 FBXO31 FBXO32 FBXO33 FBXO34 FBXO36 FBXO38 FBXO39 FBXO4 FBXO40 FBXO41 FBXO42 FBXO44 FBXO45 FBXO46 FBXO47 FBXO48 FBXO5 FBXO6 FBXO7 FBXO8 FBXO9 FBXW10 FBXW10B FBXW11 FBXW12 FBXW2 FBXW4 FBXW5 FBXW7 FBXW8 FBXW9 FGD1 FGD2 FGD3 FGD4 FGD5 FGD6 FHL1 FYCO1 G2E3 GALNT8 GAN GID8 GMCL1 GNB2 GRWD1 GTF2E1 GZF1 HACE1 HCFC1 HCFC2 HDAC6 HECTD1 HECTD2 HECTD3 HECTD4 HECW1 HECW2 HERC1 HERC2 HERC3 HERC4 HERC5 HERC6 HGS HIC1 HIC2 HLTF HUWE1 IBTK ING1 ING2 ING3 ING4 ING5 INTS12 IRF2BP1 ISG15 ITCH IVNS1ABP JADE1 JADE2 JADE3 KAT6A KAT6B KATNAL2 KATNB1 KBTBD11 KBTBD12 KBTBD13 KBTBD2 KBTBD3 KBTBD4 KBTBD6 KBTBD7 KBTBD8 KCNA1 KCNA10 KCNA2 KCNA3 KCNA4 KCNA5 KCNA7 KCNB1 KCNB2 KCNC1 KCNC2 KCNC3 KCNC4 KCND1 KCND2 KCND3 KCNF1 KCNG1 KCNG2 KCNG3 KCNG4 KCNRG KCNS1 KCNS2 KCNS3 KCNV1 KCNV2 KCTD1 KCTD10 KCTD11 KCTD12 KCTD13 KCTD14 KCTD15 KCTD16 KCTD17 KCTD18 KCTD19 KCTD2 KCTD20 KCTD21 KCTD3 KCTD4 KCTD5 KCTD6 KCTD7 KCTD8 KCTD9 KDM2A KDM2B KDM4A KDM4B KDM4C KDM5A KDM5B KDM5C KDM5D KDM7A KEAP1 KIAA1586 KLHDC1 KLHDC10 KLHDC2 KLHDC3 KLHDC4 KLHDC7A KLHDC7B KLHDC8A KLHDC8B KLHDC9 KLHL1 KLHL10 KLHL11 KLHL12 KLHL13 KLHL14 KLHL15 KLHL17 KLHL18 KLHL2 KLHL20 KLHL21 KLHL22 KLHL23 KLHL24 KLHL25 KLHL26 KLHL27 KLHL28 KLHL29 KLHL3 KLHL30 KLHL31 KLHL32 KLHL33 KLHL34 KLHL35 KLHL36 KLHL38 KLHL4 KLHL40 KLHL41 KLHL42 KLHL5 KLHL6 KLHL7 KLHL8 KLHL9 KMT2A KMT2B KMT2C KMT2D KMT2E LCMT2 LGALS3BP LNX1 LNX2 LONRF1 LONRF2 LONRF3 LRSAM1 LTN1 LZTR1 MAEA MAP3K1 MARCHF1 MARCHF10 MARCHF11 MARCHF2 MARCHF3 MARCHF4 MARCHF5 MARCHF6 MARCHF7 MARCHF8 MARCHF9 MDM2 MDM4 MEGF8 MEX3A MEX3B MEX3C MEX3D MGRN1 MIB1 MIB2 MID1 MID2 MKLN1 MKRN1 MKRN2 MKRN3 MLLT10 MLLT6 MLPH MNAT1 MOCS3 MSL2 MTF2 MTMR3 MTMR4 MUL1 MYCBP2 MYLIP MYNN MYRIP NACC1 NACC2 NCCRP1 NEDD4 NEDD4L NEURL1 NEURL1B NEURL3 NFX1 NFXL1 NHLRC1 NLE1 NOLC1 NOSIP NPAT NSD1 NSD2 NSD3 NSMCE1 NSMCE2 NUP43 OBI1 OFD1 PAFAH1B1 PATZ1 PCGF1 PCGF2 PCGF3 PCGF5 PCGF6 PCLO PDZRN3 PDZRN4 PEX10 PEX12 PEX2 PHF1 PHF10 PHF11 PHF12 PHF13 PHF14 PHF19 PHF2 PHF20 PHF20L1 PHF21A PHF21B PHF23 PHF24 PHF3 PHF7 PHF8 PHIP PHRF1 PIAS1 PIAS2 PIAS3 PIAS4 PIKFYVE PJA1 PJA2 PLEKHF1 PLEKHF2 PLEKHM1 PLEKHM3 PML POC1B PPIL2 PRKN PRPF19 PRR5 PWP1 PYGO1 PYGO2 RABEPK RAD18 RAG1 RAG2 RANBP10 RANBP9 RAPSN RBBP4 RBBP5 RBBP6 RBBP7 RBCK1 RBSN RBX1 RC3H1 RC3H2 RCBTB1 RCBTB2 RCHY1 RELCH RFFL RFPL1 RFPL2 RFPL3 RFPL4A RFPL4AL1 RFPL4B RFWD3 RHOBTB1 RHOBTB2 RHOBTB3 RIMS1 RIMS2 RING1 RLIM RMND5A RMND5B RNF10 RNF103 RNF11 RNF111 RNF112 RNF113A RNF113B RNF114 RNF115 RNF121 RNF122 RNF123 RNF125 RNF126 RNF128 RNF13 RNF130 RNF133 RNF135 RNF138 RNF139 RNF14 RNF141 RNF144A RNF144B RNF145 RNF146 RNF148 RNF149 RNF150 RNF151 RNF152 RNF157 RNF166 RNF167 RNF168 RNF169 RNF17 RNF170 RNF175 RNF180 RNF181 RNF182 RNF183 RNF185 RNF186 RNF187 RNF19A RNF19B RNF2 RNF20 RNF207 RNF208 RNF212 RNF212B RNF213 RNF214 RNF215 RNF216 RNF217 RNF220 RNF222 RNF223 RNF224 RNF225 RNF24 RNF25 RNF26 RNF31 RNF32 RNF34 RNF38 RNF39 RNF4 RNF40 RNF41 RNF43 RNF44 RNF5 RNF6 RNF7 RNF8 RNFT1 RNFT2 RPH3A RPH3AL RSF1 RSPRY1 RTF2 RUBCN RUBCNL RUFY1 RUFY2 SCAF11 SH3RF1 SH3RF2 SH3RF3 SHKBP1 SHPRH SIAH1 SIAH2 SKIC8 SKP1 SKP2 SLX4 SMU1 SMURF1 SMURF2 SNRNP40 SP100 SP110 SP140 SP140L SPIRE1 SPIRE2 SPOP SPOPL SSBP2 SSBP3 SSBP4 STUB1 SYTL1 SYTL2 SYTL3 SYTL4 SYTL5 SYVN1 TAF3 TAF5 TBL1X TBL1XR1 TBL1Y TCF19 TCOF1 TLE1 TLE2 TLE3 TMEM183A TNFAIP1 TOPORS TRAF2 TRAF3 TRAF4 TRAF5 TRAF6 TRAF7 TRAIP TRIM10 TRIM11 TRIM13 TRIM14 TRIM15 TRIM16 TRIM17 TRIM2 TRIM21 TRIM22 TRIM23 TRIM24 TRIM25 TRIM26 TRIM27 TRIM28 TRIM29 TRIM3 TRIM31 TRIM32 TRIM33 TRIM34 TRIM35 TRIM36 TRIM37 TRIM38 TRIM39 TRIM39-RPP21 TRIM4 TRIM40 TRIM41 TRIM42 TRIM43 TRIM44 TRIM45 TRIM46 TRIM47 TRIM48 TRIM49 TRIM49B TRIM49C TRIM49D1 TRIM5 TRIM50 TRIM51 TRIM52 TRIM54 TRIM55 TRIM56 TRIM58 TRIM59 TRIM6 TRIM6-TRIM34 TRIM60 TRIM61 TRIM62 TRIM63 TRIM64 TRIM64B TRIM64C TRIM65 TRIM66 TRIM67 TRIM68 TRIM69 TRIM7 TRIM71 TRIM72 TRIM73 TRIM74 TRIM77 TRIM8 TRIM9 TRIML1 TRIML2 TRIP12 TRPC4AP TTC3 UBA1 UBA2 UBA3 UBA5 UBA6 UBA7 UBD UBE3A UBE3B UBE3C UBE4A UBE4B UBL3 UBL4A UBL4B UBL5 UBOX5 UBR1 UBR2 UBR5 UBR7 UFC1 UFL1 UFM1 UFSP1 UFSP2 UHRF1 UHRF2 UNK UNKL URM1 VPS11 VPS41 VPS51 VPS8 WDFY1 WDFY2 WDFY3 WDR12 WDR26 WDR47 WDR5 WDR53 WDR59 WDR5B WDR6 WDR76 WDSUB1 WDTC1 WSB1 WSB2 WWP1 WWP2 XIAP ZBTB1 ZBTB10 ZBTB11 ZBTB12 ZBTB14 ZBTB16 ZBTB17 ZBTB18 ZBTB2 ZBTB20 ZBTB21 ZBTB22 ZBTB24 ZBTB25 ZBTB26 ZBTB3 ZBTB32 ZBTB33 ZBTB34 ZBTB35 ZBTB37 ZBTB38 ZBTB39 ZBTB4 ZBTB40 ZBTB41 ZBTB42 ZBTB43 ZBTB44 ZBTB45 ZBTB46 ZBTB47 ZBTB48 ZBTB49 ZBTB5 ZBTB6 ZBTB7A ZBTB7B ZBTB7C ZBTB8A ZBTB8B ZBTB9 ZFPL1 ZFTRAF1 ZFYVE1 ZFYVE16 ZFYVE19 ZFYVE21 ZFYVE26 ZFYVE27 ZFYVE28 ZFYVE9 ZMIZ1 ZMIZ2 ZMYND11 ZMYND8 ZNF341 ZNF451 ZNF598 ZNRF1 ZNRF2 ZNRF3 ZNRF4 ZSWIM2

Column: 44321_2025_352_MOESM10_ESM.xlsx-Sheet1-Dataset_EV1_U2OS_E3_Ligase_Camptothecin_CRISPR-Cas9_Screen_Results_NormZ
Genes (907): ABTB1 ABTB2 ABTB3 AIRE AMBRA1 AMFR ANAPC11 ANAPC2 ANKFY1 ANKIB1 AREL1 ARIH1 ARIH2 ARK2C ARK2N ARMC5 ARMC9 ASH1L ATG12 ATRN ATRNL1 ATRX AZIN2 BACH1 BACH2 BARD1 BAZ1A BAZ1B BAZ2A BAZ2B BCL6 BCL6B BFAR BIRC2 BIRC3 BIRC7 BMI1 BPTF BRAP BRCA1 BRD1 BRF1 BRPF1 BRPF3 BRWD1 BSN BTBD1 BTBD10 BTBD16 BTBD17 BTBD18 BTBD19 BTBD2 BTBD3 BTBD6 BTBD7 BTBD8 BTBD9 BTRC C2 CACUL1 CBL CBLB CBLC CBLL1 CBLL2 CBX4 CCIN CCNB1IP1 CCNF CEP20 CEP43 CGRRF1 CHD3 CHD4 CHD5 CHFR CIAO1 CNOT4 COG8 COMMD3 COMMD3-BMI1 COP1 CRBN CUL1 CUL2 CUL3 CUL4A CUL4B CUL5 CUL7 CUL9 CXXC1 DCAF1 DCAF10 DCAF11 DCAF12 DCAF13 DCAF15 DCAF16 DCAF17 DCAF4 DCAF5 DCAF6 DCAF7 DCAF8 DCST1 DDA1 DDB2 DEF8 DET1 DIDO1 DNMT3L DPF1 DPF2 DPF3 DTL DTX1 DTX2 DTX3 DTX3L DTX4 DZIP3 ECT2L EEA1 EED ELOA ELOC ENC1 ERCC8 EXOC7 EXOC8 EXPH5 FANCL FAU FBH1 FBXL12 FBXL13 FBXL14 FBXL15 FBXL16 FBXL17 FBXL18 FBXL19 FBXL2 FBXL20 FBXL22 FBXL3 FBXL4 FBXL5 FBXL6 FBXL7 FBXL8 FBXO10 FBXO11 FBXO15 FBXO16 FBXO17 FBXO2 FBXO21 FBXO22 FBXO24 FBXO25 FBXO27 FBXO28 FBXO3 FBXO30 FBXO31 FBXO32 FBXO33 FBXO34 FBXO36 FBXO38 FBXO39 FBXO4 FBXO40 FBXO41 FBXO42 FBXO44 FBXO45 FBXO46 FBXO47 FBXO48 FBXO5 FBXO6 FBXO7 FBXO8 FBXO9 FBXW10 FBXW10B FBXW11 FBXW12 FBXW2 FBXW4 FBXW5 FBXW7 FBXW8 FBXW9 FGD1 FGD2 FGD3 FGD4 FGD5 FGD6 FHL1 FYCO1 G2E3 GALNT8 GAN GID8 GMCL1 GNB2 GRWD1 GTF2E1 GZF1 HACE1 HCFC1 HCFC2 HDAC6 HECTD1 HECTD2 HECTD3 HECTD4 HECW1 HECW2 HERC1 HERC2 HERC3 HERC4 HERC5 HERC6 HGS HIC1 HIC2 HLTF HUWE1 IBTK ING1 ING2 ING3 ING4 ING5 INTS12 IRF2BP1 ISG15 ITCH IVNS1ABP JADE1 JADE2 JADE3 KAT6A KAT6B KATNAL2 KATNB1 KBTBD11 KBTBD12 KBTBD13 KBTBD2 KBTBD3 KBTBD4 KBTBD6 KBTBD7 KBTBD8 KCNA1 KCNA10 KCNA2 KCNA3 KCNA4 KCNA5 KCNA7 KCNB1 KCNB2 KCNC1 KCNC2 KCNC3 KCNC4 KCND1 KCND2 KCND3 KCNF1 KCNG1 KCNG2 KCNG3 KCNG4 KCNRG KCNS1 KCNS2 KCNS3 KCNV1 KCNV2 KCTD1 KCTD10 KCTD11 KCTD12 KCTD13 KCTD14 KCTD15 KCTD16 KCTD17 KCTD18 KCTD19 KCTD2 KCTD20 KCTD21 KCTD3 KCTD4 KCTD5 KCTD6 KCTD7 KCTD8 KCTD9 KDM2A KDM2B KDM4A KDM4B KDM4C KDM5A KDM5B KDM5C KDM5D KDM7A KEAP1 KIAA1586 KLHDC1 KLHDC10 KLHDC2 KLHDC3 KLHDC4 KLHDC7A KLHDC7B KLHDC8A KLHDC8B KLHDC9 KLHL1 KLHL10 KLHL11 KLHL12 KLHL13 KLHL14 KLHL15 KLHL17 KLHL18 KLHL2 KLHL20 KLHL21 KLHL22 KLHL23 KLHL24 KLHL25 KLHL26 KLHL27 KLHL28 KLHL29 KLHL3 KLHL30 KLHL31 KLHL32 KLHL33 KLHL34 KLHL35 KLHL36 KLHL38 KLHL4 KLHL40 KLHL41 KLHL42 KLHL5 KLHL6 KLHL7 KLHL8 KLHL9 KMT2A KMT2B KMT2C KMT2D KMT2E LCMT2 LGALS3BP LNX1 LNX2 LOC124902601 LOC124906262 LOC128071547 LONP2 LONRF1 LONRF2 LONRF3 LRSAM1 LTN1 LZTR1 MAEA MAP3K1 MAPDA MARCHF1 MARCHF10 MARCHF11 MARCHF2 MARCHF3 MARCHF4 MARCHF5 MARCHF6 MARCHF7 MARCHF8 MARCHF9 MDM2 MDM4 MEGF8 MEX3A MEX3B MEX3C MEX3D MGRN1 MIB1 MIB2 MID1 MID2 MKLN1 MKRN1 MKRN2 MKRN3 MLLT10 MLLT6 MLPH MNAT1 MOCS3 MSL2 MTF2 MTMR3 MTMR4 MUL1 MYCBP2 MYLIP MYNN MYRIP NACC1 NACC2 NCCRP1 NDUFC2-KCTD14 NEDD4 NEDD4L NEMF NEURL1 NEURL1B NEURL3 NFX1 NFXL1 NHLRC1 NLE1 NOLC1 NOSIP NPAT NSD1 NSD2 NSD3 NSMCE1 NSMCE2 NUP43 OBI1 OFD1 OR2I1 OR7D2 PAFAH1B1 PAM PATZ1 PCGF1 PCGF2 PCGF3 PCGF5 PCGF6 PCLO PDZRN3 PDZRN4 PEX10 PEX12 PEX2 PHF1 PHF10 PHF11 PHF12 PHF13 PHF14 PHF19 PHF2 PHF20 PHF20L1 PHF21A PHF21B PHF23 PHF24 PHF3 PHF7 PHF8 PHIP PHOSPHO2-KLHL23 PHRF1 PIAS1 PIAS2 PIAS3 PIAS4 PIKFYVE PJA1 PJA2 PLEKHF1 PLEKHF2 PLEKHM1 PLEKHM3 PML POC1B POC1B-GALNT4 PPIL2 PRKN PRPF19 PRR5 PRR5-ARHGAP8 PTPMT1 PWP1 PYGO1 PYGO2 RABEPK RAD18 RAG1 RAG2 RANBP10 RANBP9 RAPSN RBBP4 RBBP5 RBBP6 RBBP7 RBCK1 RBSN RBX1 RC3H1 RC3H2 RCBTB1 RCBTB2 RCHY1 RELCH RFFL RFPL1 RFPL2 RFPL3 RFPL4A RFPL4AL1 RFPL4B RFWD3 RHOBTB1 RHOBTB2 RHOBTB3 RIMS1 RIMS2 RING1 RLIM RMND5A RMND5B RNF10 RNF103 RNF103-CHMP3 RNF11 RNF111 RNF112 RNF113A RNF113B RNF114 RNF115 RNF121 RNF122 RNF123 RNF125 RNF126 RNF128 RNF13 RNF130 RNF133 RNF135 RNF138 RNF139 RNF14 RNF141 RNF144A RNF144B RNF145 RNF146 RNF148 RNF149 RNF150 RNF151 RNF152 RNF157 RNF166 RNF167 RNF168 RNF169 RNF17 RNF170 RNF175 RNF180 RNF181 RNF182 RNF183 RNF185 RNF186 RNF187 RNF19A RNF19B RNF2 RNF20 RNF207 RNF208 RNF212 RNF212B RNF213 RNF214 RNF215 RNF216 RNF217 RNF220 RNF222 RNF223 RNF224 RNF225 RNF24 RNF25 RNF26 RNF31 RNF32 RNF34 RNF38 RNF39 RNF4 RNF40 RNF41 RNF43 RNF44 RNF5 RNF6 RNF7 RNF8 RNFT1 RNFT2 RPH3A RPH3AL RSF1 RSPRY1 RTF2 RUBCN RUBCNL RUFY1 RUFY2 SCAF11 SETDB2-PHF11 SH3RF1 SH3RF2 SH3RF3 SHKBP1 SHPRH SIAH1 SIAH2 SKIC8 SKP1 SKP2 SLC25A32 SLX4 SMU1 SMURF1 SMURF2 SNRNP40 SP100 SP110 SP140 SP140L SPATA9 SPIRE1 SPIRE2 SPOP SPOPL SSBP2 SSBP3 SSBP4 STUB1 SYTL1 SYTL2 SYTL3 SYTL4 SYTL5 SYVN1 TAF3 TAF5 TBL1X TBL1XR1 TBL1Y TCF19 TCOF1 TLE1 TLE2 TLE3 TMEM183A TMEM276 TMEM276-ZFTRAF1 TNFAIP1 TOPORS TRAF2 TRAF3 TRAF4 TRAF5 TRAF6 TRAF7 TRAIP TRIM10 TRIM11 TRIM13 TRIM14 TRIM15 TRIM16 TRIM17 TRIM2 TRIM21 TRIM22 TRIM23 TRIM24 TRIM25 TRIM26 TRIM27 TRIM28 TRIM29 TRIM3 TRIM31 TRIM32 TRIM33 TRIM34 TRIM35 TRIM36 TRIM37 TRIM38 TRIM39 TRIM39-RPP21 TRIM4 TRIM40 TRIM41 TRIM42 TRIM43 TRIM43B TRIM44 TRIM45 TRIM46 TRIM47 TRIM48 TRIM49 TRIM49B TRIM49C TRIM49D1 TRIM49D2 TRIM5 TRIM50 TRIM51 TRIM51G TRIM52 TRIM54 TRIM55 TRIM56 TRIM58 TRIM59 TRIM6 TRIM6-TRIM34 TRIM60 TRIM61 TRIM62 TRIM63 TRIM64 TRIM64B TRIM64C TRIM65 TRIM66 TRIM67 TRIM68 TRIM69 TRIM7 TRIM71 TRIM72 TRIM73 TRIM74 TRIM77 TRIM8 TRIM9 TRIML1 TRIML2 TRIP12 TRPC4AP TTC3 UBA1 UBA2 UBA3 UBA5 UBA6 UBA7 UBD UBE3A UBE3B UBE3C UBE4A UBE4B UBL3 UBL4A UBL4B UBL5 UBOX5 UBR1 UBR2 UBR5 UBR7 UFC1 UFL1 UFM1 UFSP1 UFSP2 UHRF1 UHRF2 UNK UNKL URM1 VPS11 VPS41 VPS51 VPS8 WDFY1 WDFY2 WDFY3 WDR12 WDR26 WDR47 WDR5 WDR53 WDR59 WDR5B WDR6 WDR76 WDSUB1 WDTC1 WSB1 WSB2 WWP1 WWP2 XIAP ZBTB1 ZBTB10 ZBTB11 ZBTB12 ZBTB14 ZBTB16 ZBTB17 ZBTB18 ZBTB2 ZBTB20 ZBTB21 ZBTB22 ZBTB24 ZBTB25 ZBTB26 ZBTB3 ZBTB32 ZBTB33 ZBTB34 ZBTB35 ZBTB37 ZBTB38 ZBTB39 ZBTB4 ZBTB40 ZBTB41 ZBTB42 ZBTB43 ZBTB44 ZBTB45 ZBTB46 ZBTB47 ZBTB48 ZBTB49 ZBTB5 ZBTB6 ZBTB7A ZBTB7B ZBTB7C ZBTB8A ZBTB8B ZBTB9 ZFPL1 ZFTRAF1 ZFYVE1 ZFYVE16 ZFYVE19 ZFYVE21 ZFYVE26 ZFYVE27 ZFYVE28 ZFYVE9 ZMIZ1 ZMIZ2 ZMYND11 ZMYND8 ZNF341 ZNF451 ZNF598 ZNRF1 ZNRF2 ZNRF3 ZNRF4 ZSWIM2
